Paper: PMC6534127
Source: Rummagene, which extracts columns of genes from supplementary tables. Genes are given as human symbols even where the study used another organism, and not in the table's order.

Column: NIHMS1518745-supplement-Sup_Table_3.xlsx-Suppl_Table_3-Unnamed_2
Caption: using transgenic flies that express genomically tagged Ubqn-GFP. Intriguingly, eight v-ATPase subunits were identified (**Supplementary Tables 3**)
Genes (16): RDH11 CYP4V2 RPS28 ATP6V0A1 RPLP1 UBQLN1 NIF3L1 CPVL G6PD SNRPA FASN CRAT GNAI1 C1S HSPA1A ATP6V1H
